Paper: PMC9428632
Gene lists read by software from the paper's tables and supplementary files (Rummagene). Names were converted to human gene symbols, whatever the organism studied; row order is not kept.

Column: fphar-13-950886.nxml--Target_glycolysis_enzymes
Caption: 2020. This study reviewed the effects of three kinds of miRNA (Table 3), lncRNA (**Table 4**)  lncRNAs regulate glycolysis enzymes in osteosarcomaGLUT1HK2PKM2PGK1PFKMALDOA
Genes (6): ALDOA, PKM, PFKM, SLC2A1, HK2, PGK1
